Paper: PMC8035622
Gene lists read by software from the paper's tables and supplementary files (Rummagene). Names were converted to human gene symbols, whatever the organism studied; row order is not kept.

Column: bsr-41-bsr20210337.nxml--Features; bsr-41-bsr20210337.nxml--Genes
Caption: of univariate Cox analysis and expression levels in clinical stage were obviously related (P<0.05) (**Table 5**)  LASSO analysis of m1A regulatory genesYTHDC1ALKBH1YTHDF1TRMT10CALKBH3YTHDF3TRMT61ATRMT6TRMT61BYTHDF2
Genes (10): TRMT61A ALKBH3 ALKBH1 YTHDF1 TRMT61B TRMT10C YTHDF3 YTHDF2 YTHDC1 TRMT6
